Paper: PMC9452738
Gene lists read by software from the paper's tables and supplementary files (Rummagene). Names were converted to human gene symbols, whatever the organism studied; row order is not kept.

Column: Table1.xlsx-Tab_S1-Supplementary_Table_1_Phenotype_concordance_between_PharmCAT_and_PGxPOP; Table1.xlsx-Tab_S3-Supplementary_Table_3_Phenotypr_frequency_of_pharmacogenes_among_different_cohorts
Caption: Click here for additional data file
Genes (10): CYP2B6, CYP2C19, CYP2C9, CYP3A5, CYP4F2, NUDT15, SLCO1B1, TPMT, UGT1A1, VKORC1

Column: Table1.xlsx-Tab_S2-Supplementary_Table_2_Allele_frequency_of_pharmacogenes_among_different_cohorts
Caption: Click here for additional data file
Genes (14): CFTR, CYP2B6, CYP2C19, CYP2C9, CYP2D6, CYP3A5, CYP4F2, DPYD, IFNL3, NUDT15, SLCO1B1, TPMT, UGT1A1, VKORC1
